Paper: PMC11415802
Source: Rummagene, which extracts columns of genes from supplementary tables. Genes are given as human symbols even where the study used another organism, and not in the table's order.

Column: main.nxml-Table_2-Cases
Genes (7): TIA1, CD8A, NCAM1, CD5, CD2, CD4, CD7

Column: mmc1.docx-0-ABL1
Genes (44): TBL1XR1, ASXL3, DNMT3A, MAP2K2, BCL2, ERBB2, TP73, PHF6, PTPN11, PAX5, MLST8, CP, ZEB1, HRAS, SMC3, ARAF, DCAF6, NOTCH1, KIT, RET, LIPE, MYD88, MGA, SBDS, EZH2, RPTOR, BRAF, TGM7, FOXO1, CBL, CEBPA, CD70, PPP2R2D, FBXW7, PIM1, UNC13D, MBD4, ITPKB, GNA13, WRAP53, SRSF2, EGR2, SGK1, INPP4B

Column: mmc1.docx-0-ACD
Genes (45): CD79B, BRCA1, CHD2, NAF1, TINF2, DTHD1, FGFR2, PCLO, CCND1, WT1, ATG2B, SH2B3, NOTCH2, ZMYM3, GNAI2, PPP6C, STAG2, TCF3, MGAM, ARID1A, DDX10, PHF6, MCL1, JAK2, ERBB3, RHEB, TRRAP, PKN3, ID3, UNC5B, KLHL14, INPP5D, G6PC3, PTPN6, ELANE, CAD, BCOR, SCN1A, CREBBP, RTEL1, BRINP3, MPL, SOCS1, MAP3K1, LRP1B

Column: mmc1.docx-0-ACTB
Genes (44): DDX3X, NF1, CHD3, MLH1, ATM, FGFR3, SIN3A, TSC1, XPC, NPM1, MAPK1, BRCA2, ARID1B, DUSP2, KLHL6, PTPRD, GNAS, PLCG1, PDGFA, LZTR1, CSF1R, RUNX1, STAT3, IDH1, SETBP1, CDK12, SOX10, FANCA, INTS8, BCORL1, GADD45B, ZNF292, EOMES, ERBB4, VCL, MECOM, TLR8, RHOA, MSH2, PHLPP1, PRDM1, CALR, CCND2, JAK3

Column: mmc1.docx-0-AKT1S1
Genes (44): ARID5B, ATR, DUSP4, CDK4, CCND3, MSH6, ZNF608, PRKCQ, KDM5A, CHD8, RICTOR, VEGFA, GATA1, STAT5B, DDX41, SMARCA4, BIRC3, MED12, CARD11, XPO1, FANCC, PIK3CA, TERT, PMS2, TSC2, CSF3R, SETD1B, BRIP1, IDH2, NFKB2, MAF, SAMD9, GSKIP, IRF4, FGFR4, NRAS, TNFAIP3, ETNK1, SOX11, KMT2A, RAF1, PDGFRA, EP300, MAPK14

Column: mmc1.docx-0-AKT2
Genes (45): EPCAM, CHEK2, SPEN, CDKN1B, RB1, STAT6, ASXL1, GATA2, MTOR, SAMD9L, CTC1, PIK3CD, DKC1, TET1, BTG1, KMT2C, MEF2B, HAX1, B2M, IRF8, FAS, FLT3, MALT1, NHP2, PTEN, CASP10, PDGFRB, CD36, EFL1, IKBKB, TNFRSF14, SETD2, NTRK1, SMARCB1, MAPK3, U2AF1, YWHAE, KDM6A, RIPK1, ZRSR2, ETS1, KMT2D, WDR24, BIRC6, POT1

Column: mmc1.docx-0-ALK
Genes (43): KRAS, MAPK8, CD58, IRS2, STK11, BTG2, SRP72, NSD2, INO80, PARN, NOP10, CDKN2A, SMC1A, RELN, BLM, ETV6, ZCCHC8, ASXL2, PTPN1, FASLG, MAP2K1, MET, H1-4, BCL11B, EPHA5, CIC, PPM1D, PDPK1, ROS1, TET2, CXCR4, CASP8, KDR, SF3B1, FLT4, PIK3R2, DNAJC21, MYC, SAMHD1, EGFR, TP53, GFI1, UBA1
